Paper: PMC6947461
Gene lists read by software from the paper's tables and supplementary files (Rummagene). Names were converted to human gene symbols, whatever the organism studied; row order is not kept.

Column: jcm-08-02077.nxml--Mutation
Genes (5): NRAS, PHF6, SETBP1, SF3B1, U2AF1
